Paper: PMC10928660
Source: Rummagene, which extracts columns of genes from supplementary tables. Genes are given as human symbols even where the study used another organism, and not in the table's order.

Column: mi-04-02-00140.nxml-Table_I-Antibody
Genes (5): ERG, PDPN, PECAM1, SALL4, STAT6
